Paper: PMC11772252
Gene lists read by software from the paper's tables and supplementary files (Rummagene). Names were converted to human gene symbols, whatever the organism studied; row order is not kept.

Column: 41390_2024_3246_MOESM1_ESM.pdf-0-Antibody
Genes (8): IL6, ACTB, TXNIP, NLRP3, HMOX1, MBP, NFE2L2, IL18
